Source: Rummagene, which extracts columns of genes from supplementary tables. Genes are given as human symbols even where the study used another organism, and not in the table's order.

Genes (1389): AAMDC ABAT ABCA13 ABCA5 ABCA7 ABCB6 ABCB7 ABCG2 ABHD3 ABI3 ABL1 ABR ABRACL ABRAXAS1 ACAT1 ACO1 ACOT6 ACOT7 ACOT9 ACOX3 ACOXL ACP5 ACSF2 ACSS1 ACTN1 ADA ADAM15 ADAM19 ADAM28 ADAM9 ADCK2 ADD3 ADGRG1 ADGRG5 ADNP ADPRH AEN AFF4 AGAP1 AGL AGPAT2 AGPAT3 AGPS AHCTF1 AHNAK AHR AHSP AIF1 AIG1 AKAP13 AKAP7 AKR1B1 ALAD ALAS1 ALDH16A1 ALDH3B1 ALDH5A1 ALDH7A1 ALDOC ALMS1 ALOX15 ALOX5AP AMOTL1 AMPD3 ANAPC1 ANKIB1 ANKRD2 ANKRD22 ANO6 ANO8 ANPEP ANTXR2 ANXA1 ANXA2 ANXA3 ANXA4 ANXA5 AP1B1 AP1S2 AP2A2 AP3D1 AP5B1 APC APLP2 APOBR APOC1 APOL5 APOL6 APOM ARF5 ARFGAP3 ARFIP1 ARG2 ARHGAP10 ARHGAP12 ARHGAP17 ARHGAP21 ARHGAP22 ARHGAP24 ARHGAP26 ARHGAP30 ARHGAP35 ARHGAP5 ARHGDIB ARID1A ARL14EP ARL4C ARL5B ARL6IP5 ARL8B ARPC5 ARRB1 ARRDC3 ARRDC4 ASAH1 ASB13 ASPM ASXL2 ATAD1 ATG4D ATG7 ATP13A3 ATP1B1 ATP1B3 ATP2B1 ATP6V0B ATP6V0E1 ATP6V1A ATP6V1B2 ATP8B4 ATPAF1 ATRN ATXN7 ATXN7L3 AVEN AXIN2 B3GLCT B3GNT4 B3GNT5 B4GALT3 BACE1 BACH1 BAG2 BAHCC1 BANK1 BASP1 BATF3 BAZ2A BBIP1 BBS7 BCAP31 BCL2 BCL2A1 BCL2L14 BDH1 BEND7 BIN1 BIN2 BLTP1 BLTP3A BMP2K BPI BPNT2 BPTF BRWD1 BSG C1D C1orf54 C2CD5 C5orf58 CA13 CA6 CA9 CAB39L CALCOCO1 CALCOCO2 CALR CAMK1D CAMP CAMSAP2 CAMTA1 CANX CAPG CAPN2 CAPRIN2 CARD19 CARD6 CARM1 CASP12 CASP4 CAVIN3 CBFA2T3 CBLB CBR3 CCDC106 CCDC125 CCDC136 CCDC32 CCDC50 CCDC6 CCDC62 CCDC88A CCL3 CCND1 CCNG2 CCR2 CCSER1 CCSER2 CD109 CD164 CD177 CD180 CD2 CD300H CD302 CD320 CD34 CD38 CD40 CD53 CD55 CD59 CD63 CD74 CD86 CDC14B CDC37 CDC50A CDCA4 CDK2 CDK5RAP2 CDKN2C CEBPE CENPB CENPT CENPV CENPW CEP112 CEP120 CEP128 CEP152 CEP164 CEP250 CEP295 CEP350 CEP55 CERS6 CETN3 CFP CHD7 CHD8 CHI3L1 CHN2 CHTF18 CIB1 CIITA CISD3 CITED2 CKAP4 CLASP1 CLCN4 CLEC12A CLEC2D CLINT1 CLIP1 CLMN CMPK1 CMTM3 CNOT12 CNRIP1 CNTRL COLEC11 COMMD6 COMT COPS4 CORO1C COTL1 COX10 COX11 COX17 COX20 COX7A1 CP CPEB2 CPNE2 CPNE3 CPT1A CPT1B CRACR2B CREBBP CREM CRIP1 CRIP2 CRISP2 CRLF3 CROT CRTC3 CRYBG3 CRYL1 CSF1R CSF2RA CSF2RB CST7 CSTA CTBP2 CTDSP2 CTNNA1 CTNNB1 CTR9 CTSB CTSH CTSS CTSZ CXCL16 CXCR4 CYB5A CYBRD1 CYFIP1 CYFIP2 CYLD CYSLTR1 CYSTM1 CYTH4 DAAM1 DAPK1 DBN1 DCLK2 DCLRE1A DCSTAMP DCTN6 DCXR DDB2 DDX60 DECR1 DENND1B DENND1C DENND4C DENND5A DEPDC1B DEPDC7 DGKA DGKG DGUOK DHDDS DHRS7 DIABLO DIAPH3 DKK4 DLC1 DNAAF11 DNAI1 DNAJB9 DNAJC12 DNAJC19 DNAL1 DNASE1L1 DNASE2 DNMT3A DNPEP DNPH1 DNTT DOCK1 DOCK7 DOP1B DPY19L3 DPYD DPYSL2 DSE DST DSTYK DTX2 DTX3L DUSP1 DYNC1H1 E2F2 E2F7 EBI3 ECHDC2 ECHS1 EEA1 EFHC1 EGFL7 EGFL8 EGLN1 EHBP1L1 EHD4 EIF4G1 ELANE ELOB ELOVL1 ELOVL5 EMC7 EMC8 EMP3 ENAH ENPP3 ENPP4 ENPP5 ENPP6 ENTPD7 EP300 EPB41L3 EPCAM EPHX1 EPS8 EPSTI1 ERC1 ERLIN1 ERO1A ERO1B ERP29 ESAM ETFB ETHE1 ETS1 ETS2 EXOC4 EXOC6B EXT1 EXTL3 F11 FAAH FAIM FAM120A FAM162A FAM171B FAM177A1 FAM3B FAM78A FAU FBP1 FBXO11 FBXW7 FCER1A FCER1G FCER2 FCGR1A FCGRT FCRLA FGD2 FGD4 FGF9 FGGY FGL2 FHL2 FKBP15 FKBP5 FLII FLNA FLNB FLT3 FMC1 FMNL1 FN1 FOS FOSB FOSL2 FOXM1 FOXO3 FOXR1 FPR2 FREM1 FRMD4A FRMD4B FRMD5 FRRS1 FRY FRYL FSCN1 FUCA1 FUNDC1 FYN GAB3 GADD45A GADD45B GALNT12 GALNT3 GARIN1B GARIN5A GBGT1 GBP1 GBP6 GCA GCN1 GEMIN2 GFI1 GGA1 GGTA1 GIGYF1 GIMAP1 GIMAP2 GIMAP4 GIMAP8 GKAP1 GLB1 GLG1 GLIPR1 GLIS1 GLT8D1 GLUL GMIP GNB4 GNG11 GNGT2 GNPNAT1 GOLM1 GPD2 GPI GPR183 GPR65 GPR84 GPSM3 GPX1 GRK3 GRN GSDMD GSN GSPT2 GSTP1 GTF2B GTF2H5 GTF3A GYG1 GYPC GZMB H1-0 H2AC11 H2AC13 H2AC21 H2AC6 H2AJ HAAO HACD2 HACD4 HAVCR1 HBM HCFC1 HDAC9 HDHD3 HEATR6 HECA HERC1 HERPUD1 HGF HIBCH HIF1A HIP1 HIPK1 HIPK2 HIPK3 HJV HK1 HLA-DQB2 HMGB3 HMGN1 HMOX1 HOMER2 HOMER3 HOPX HOXA6 HOXA7 HSD17B12 HSD3B7 HSDL1 HSH2D HSPA5 HSPB1 HSPH1 HVCN1 HYAL1 HYAL3 HYCC1 HYPK IER5L IFI30 IFNGR1 IFT22 IFT25 IFT27 IGFBP7 IGSF6 IGSF9 IKBKE IKZF1 IKZF5 IL12RB2 IL13RA1 IL15 IL16 IL18R1 IL1R1 IL20RA IL6ST IMPA2 INCENP INKA1 INPP5F IPO13 IQGAP1 IRAG2 IRF1 IRF4 IRF5 IRF8 ITGA6 ITGAL ITGAV ITGB2 ITGB3BP ITGB7 ITPRID2 ITSN2 IVNS1ABP JMJD1C KAT6A KCNAB1 KCNAB2 KCNN4 KDM2A KIAA0232 KIAA0513 KIAA0930 KIF14 KIF16B KIF18B KIF1B KIF21B KIF22 KIF4A KIFC1 KLF10 KLHL18 KLHL5 KLHL6 KMT2A KMT2C KRAS LACTB LAG3 LAMB2 LAMP2 LAMTOR2 LAMTOR4 LAPTM5 LARP1B LDHB LGALS1 LGMN LIG3 LIMD1 LIPA LMO1 LNPK LONP2 LPAR6 LPCAT2 LPCAT3 LRG1 LRMDA LRRC56 LRRC8C LRRC8D LRRK2 LSP1 LY86 LYN LYRM2 LYSMD2 MACF1 MAFB MAGT1 MALT1 MAN1A1 MANBA MAP2K1 MAP3K1 MAP3K6 MAP4K1 MAP4K4 MAP7D1 MAPK13 MAPKAPK5 MARCHF1 MARCKSL1 MAST3 MCC MCF2L MCUB MDFIC MDN1 ME3 MEA1 MED13 MED13L MED21 MEF2C MEFV MELK MEPCE MET METRNL METTL27 METTL5 MFSD2B MGST1 MICAL1 MICAL2 MICU1 MICU2 MIDEAS MILR1 MITF MLLT3 MLXIP MMD MMP14 MMP19 MNDA MOCOS MOCS2 MOK MOSPD2 MOSPD3 MOV10 MPC2 MPEG1 MPO MPRIP MRAS MRPS18C MS4A7 MSANTD2 MSRA MSRB1 MSS51 MT2A MT3 MTX2 MX2 MXI1 MYB MYBL2 MYBPC1 MYCBP MYEF2 MYH10 MYH7 MYH9 MYO9A MYO9B MYOF NADK2 NAGA NAPEPLD NAPSA NAV1 NAV3 NBEAL2 NCBP2 NCF4 NCOA1 NCOA2 NCOA4 NCOR2 NDFIP2 NDRG2 NDST3 NDUFB4 NECTIN1 NEDD4L NEXN NF1 NFAT5 NFKB1 NIN NIPBL NIPSNAP3A NLRP1 NME2 NMNAT1 NMRK1 NNT NOD2 NOP53 NOTCH1 NOTCH2 NPR2 NQO1 NRG1 NRIP1 NRP2 NSRP1 NT5C3A NT5C3B NT5DC2 NTHL1 NUCB1 NUCB2 NUDT14 NUDT3 NUP153 NUP160 NUP210 OAS1 OAS2 OAT OAZ3 OCRL ODAD4 ODF2 OGFOD1 OGFRL1 OGT OLR1 OMA1 OPTN OSBP OSBPL11 OSBPL3 OSCP1 OSTF1 OTUD6B OXCT1 P2RY1 P3H4 P4HA1 P4HA2 P4HB PACSIN1 PADI2 PAN3 PAQR5 PARD3B PARP1 PARP14 PARP15 PARP8 PARVB PARVG PCBD1 PCBD2 PCBP4 PCF11 PCGF5 PCNT PCSK7 PCTP PDE4A PDE8A PDIA3 PDIA6 PDK3 PDLIM5 PDS5A PEAR1 PEG3 PEMT PES1 PEX19 PEX3 PFDN5 PFKL PGLYRP1 PGLYRP2 PHF7 PHOSPHO2 PIGQ PIK3C2A PIKFYVE PIP4P2 PIP5K1C PKN3 PKP4 PLA2G15 PLA2G7 PLAC8 PLAU PLBD1 PLCB1 PLCB4 PLCD1 PLD4 PLEC PLEKHG3 PLEKHH3 PLEKHO1 PLK1 PLPPR3 PLSCR1 PLXDC2 PMVK PNP PNPLA7 POLR1A POLR3B POLR3GL POR POU2F1 POU2F2 PPA1 PPA2 PPARD PPFIBP1 PPFIBP2 PPIC PPL PPM1J PPP1R14A PPP1R9B PPP2R5C PPP4R3A PPRC1 PRADC1 PRAG1 PRCP PRDM5 PRDX1 PRDX4 PREX1 PRKAG2 PRKCD PRKD3 PROM1 PRRC2A PRSS57 PSAP PSD4 PSMB10 PSME2 PSME4 PSTPIP2 PTGER2 PTGER4 PTGES PTGS1 PTP4A3 PTPN12 PTPRC PTPRE PTPRJ PTRHD1 PUM2 PYCARD PYGL PYURF QPCTL QSER1 QSOX1 QTRT1 RAB11FIP2 RAB13 RAB24 RAB27A RAB29 RAB2B RAB31 RAB3D RAB3IL1 RAB44 RAB4A RAB5B RABAC1 RABL6 RAC2 RAD9B RAI14 RALGPS2 RAP1B RAPGEF2 RARA RARG RASA2 RASA3 RASAL2 RASAL3 RASL11A RASSF4 RBKS RBM47 RBP4 RBPMS RC3H1 RCAN2 RCAN3 RCC1 RCN1 RCSD1 REEP4 REEP5 REL RELB RESF1 REV3L RFTN1 RGS14 RGS9 RHOB RHOQ RIGI RIIAD1 RIN3 RIOK3 RIPK2 RIPK3 RIPOR2 RNF144A RNF181 RNF19A RNF213 RNPEPL1 RPA2 RRAGD RSBN1 RUBCNL RUNX2 RYBP RYK S100A1 S100A11 S100A12 S100A13 S100A5 S100P SACM1L SACS SAMD9L SAMHD1 SAP18 SATB1 SCAF4 SCAND3 SCARB2 SCCPDH SCD SCG3 SCP2 SDF2L1 SDHAF4 SDR16C5 SEC11A SEC16A SEC24C SEC61B SEC61G SECISBP2L SELENOF SELENOK SELENOS SELL SELPLG SEM1 SEMA4A SEPTIN10 SEPTIN11 SEPTIN5 SERF1A SERF2 SERGEF SERINC3 SERPINA1 SERPINB1 SERPINB10 SERPINB6 SERPINB8 SETX SGK3 SGMS1 SH2D3C SH2D4A SH3BGRL2 SH3GL1 SH3GLB2 SHTN1 SIAH2 SIGIRR SIK2 SIN3A SIPA1 SKI SKIL SLAMF9 SLC11A1 SLC12A4 SLC12A6 SLC12A9 SLC16A1 SLC16A13 SLC1A4 SLC1A5 SLC22A4 SLC25A35 SLC25A43 SLC26A6 SLC26A8 SLC27A3 SLC29A1 SLC2A3 SLC2A6 SLC2A9 SLC30A1 SLC37A2 SLC37A3 SLC39A10 SLC43A3 SLC44A1 SLC45A2 SLC46A2 SLC46A3 SLC66A2 SLC71A2 SLC8A1 SLC9B1 SLCO4C1 SLPI SLURP1 SMAD2 SMAP2 SMARCAL1 SMCHD1 SMIM12 SMOC2 SMTN SNUPN SNX16 SNX18 SNX31 SNX7 SNX8 SOD1 SORL1 SOX4 SP1 SP110 SPAG5 SPATS2L SPCS1 SPECC1 SPG11 SPG21 SPINK2 SPNS3 SPTA1 SPTAN1 SPTBN1 SPTLC1 SPTLC2 SPTLC3 SQLE SRGAP3 SRGN SRI SRP14 SRP19 SRPK1 SS18L2 SSR3 SSR4 ST3GAL5 STAB1 STAMBP STAP1 STARD5 STAT1 STAT3 STBD1 STIM2 STING1 STK10 STK17B STK38L STN1 STOX1 STXBP5L SUCLG2 SUCO SULF2 SULT1B1 SULT1C4 SUOX SVBP SVIP SYNE2 SYNGR1 SYNJ1 SYTL1 TAB2 TAF12 TAF3 TAGAP TAGLN2 TANGO6 TAP1 TAPBPL TBC1D12 TBC1D4 TBC1D9 TBX19 TBXAS1 TCEA3 TCF12 TCF20 TCF4 TCF7L2 TEC TECPR1 TENT4B TENT5A TES TESC TESPA1 TFEC TFPI TFRC TGDS TGFBI THAP5 THBS1 THEM4 THUMPD2 THY1 TIAM1 TICRR TIFA TIMM8A TIMP1 TJP2 TK1 TLE1 TLR1 TLR2 TLR3 TLR4 TLR6 TLR7 TM2D1 TM6SF1 TM7SF3 TM9SF2 TMED2 TMEM106C TMEM132A TMEM132B TMEM140 TMEM144 TMEM154 TMEM225B TMEM229A TMEM263 TMEM37 TMEM43 TMEM71 TMEM94 TMSB10 TMT1A TMX1 TNFAIP8 TNFRSF11A TNFRSF13C TNFSF8 TNFSF9 TNIP1 TNIP3 TNPO3 TOLLIP TOMM40L TOMM7 TOR1AIP1 TOX TP53BP2 TP53RK TPM2 TPM4 TPRA1 TPST1 TRAF3IP3 TREM1 TREM2 TREX1 TRIM22 TRIM34 TRIM8 TRIO TRIP13 TRIT1 TRMT10A TROAP TRPM4 TRPS1 TRPV2 TSACC TSC22D2 TSPAN2 TSPAN4 TSTD1 TTC32 TTC39C TTPAL TTYH2 TUBB6 TXNRD3 UBA52 UBA7 UBE2A UBL3 UBP1 UBR5 UBXN4 UCP2 UGDH UGP2 UNC119 UNC45B UNC50 UNC93B1 UQCC5 UQCRQ URI1 USP24 USP42 UTRN UVRAG VAMP5 VAMP7 VCAN VCL VCPIP1 VEGFC VGLL4 VIM VKORC1 VMA21 VMA22 VMP1 VPREB1 VPS13B VPS26C VPS29 VPS54 VSIG10 VSIG10L VSIR WDFY3 WDFY4 WDR13 WDR24 WDR54 WFS1 WSB1 XAF1 XBP1 XDH XPNPEP1 XPO1 XPR1 XTBD1 YAF2 YIPF5 ZBED4 ZBTB25 ZBTB38 ZC2HC1A ZDHHC13 ZDHHC8 ZEB2 ZFHX3 ZFP36 ZFYVE9 ZMIZ1 ZMIZ2 ZNF217 ZNF280D ZNF296 ZNF385A ZNF407 ZNF414 ZNF512B ZNF518A ZNF521 ZNF551 ZNF598 ZNF608 ZNF609 ZNF618 ZNF622 ZNF706 ZNF710 ZNFX1 ZYX ZZEF1
Column: 41598_2026_69222_MOESM3_ESM.csv--gene

Paper: PMC13808895
